Paper: PMC8973862
Source: Rummagene, which extracts columns of genes from supplementary tables. Genes are given as human symbols even where the study used another organism, and not in the table's order.

Column: KBIE_13_2010313.nxml--Gene
Caption: response. Analysis of the correlation between ADAM12 and the gene signature of immune cells (**Table 2**)  The association between the expression level of ADAM12 and immune cell infiltration in the tumor microenvironmentCD19CD79ACD8ACD8BCD4NOS2IRF5PTGS2CD163VSIG4MS4A4ACEACAM8ITGAMCCR7HLA-DPB1HLA-DQB1HLA-DRAHLA-DPA1CD1CNRP1ITGAX
Genes (21): CCR7, CD163, CD19, CD1C, CD4, CD79A, CD8A, CD8B, CEACAM8, HLA-DPA1, HLA-DPB1, HLA-DQB1, HLA-DRA, IRF5, ITGAM, ITGAX, MS4A4A, NOS2, NRP1, PTGS2, VSIG4
